Paper: PMC13605284
Source: Rummagene, which extracts columns of genes from supplementary tables. Genes are given as human symbols even where the study used another organism, and not in the table's order.

Column: v1.xml-Table_1-Gene
Genes (15): MLH1, PMS2, RAD51C, PTEN, TP53, BLM, MSH2, RAD51D, BRIP1, PALB2, MSH6, BARD1, ATM, CHEK2, NBN

Column: v1.xml-Table_2-Gene
Genes (14): PTEN, MSH6, MSH2, NBN, RAD51C, BLM, ATM, RAD51D, MLH1, PMS2, TP53, BRIP1, CHEK2, PALB2
